Paper: PMC11083459
Source: Rummagene, which extracts columns of genes from supplementary tables. Genes are given as human symbols even where the study used another organism, and not in the table's order.

Column: jgv-105-01980-s001.xlsx-Table_S2_Data-Table_S2_Interactive_spreadsheet_of_all_proteomic_data_in_the_manuscript
Genes (1522): A2M AARS1 ABCA1 ABCB1 ABCC1 ABCC3 ABCC4 ABCC5 ABCE1 ABCF1 ABI3BP ABR ACAA2 ACACA ACACB ACAT1 ACE ACKR4 ACLY ACOT7 ACOT9 ACP3 ACSL3 ACSL4 ACTB ACTC1 ACTN1 ACTN4 ACTR3 ACVR1 ADA ADAM10 ADAM12 ADAM15 ADAM17 ADAM9 ADAMTS1 ADAMTSL1 ADAMTSL4 ADCY3 ADCY6 ADCY7 ADCY9 ADD1 ADGRA2 ADGRA3 ADGRG6 ADH5 ADRB2 AEBP1 AFDN AFP AGFG1 AHCYL1 AHNAK AHSA1 AKR1B1 ALCAM ALDH1L2 ALDOA AMIGO2 ANGPT1 ANGPTL2 ANKFY1 ANKH ANKHD1 ANKRD13A ANLN ANO6 ANPEP ANTXR1 ANTXR2 ANXA1 ANXA11 ANXA2 ANXA5 ANXA6 ANXA7 AOC1 AP1G1 AP2A1 AP2B1 AP2M1 AP2S1 AP3B1 AP3D1 APCDD1 APLP2 APOB APOE APOH APP ARCN1 ARF3 ARFGAP1 ARFGAP3 ARFGEF1 ARFGEF2 ARGLU1 ARHGAP10 ARHGAP12 ARHGAP29 ARHGDIA ARHGEF1 ARHGEF2 ARIH2 ARL3 ARL6IP4 ARMC9 ARMCX3 ASAP1 ASNS ASPH ATAD3A ATG3 ATG9A ATL3 ATP11B ATP11C ATP13A3 ATP1A1 ATP1B1 ATP1B3 ATP2A2 ATP2B1 ATP2B4 ATP5F1A ATP5F1B ATP5MF ATP7A ATP8B2 ATRN ATXN10 AXL AZGP1 BACE1 BACE2 BAG3 BAG5 BAIAP2 BCAM BCAP31 BDKRB1 BDKRB2 BIRC6 BLMH BMP1 BMPR1A BMPR2 BOC BPNT2 BRD4 BSG BST1 BTN2A1 BTN3A1 BTN3A2 BZW1 BZW2 C11orf24 C1QTNF3 C1orf159 C3 C3orf18 C3orf52 C4B C5orf15 CA12 CACHD1 CACNA2D1 CAD CADM4 CALD1 CALR CALU CAMK2D CAMK2G CAND1 CANX CAPN1 CAPN2 CAPN5 CAPNS1 CAPZB CARMIL1 CARS1 CASK CAST CAT CAV1 CBARP CBR1 CBX3 CCDC47 CCDC80 CCN1 CCN2 CCNYL1 CCT2 CCT3 CCT4 CCT5 CCT6A CCT7 CCT8 CD109 CD14 CD151 CD248 CD274 CD276 CD320 CD36 CD40 CD44 CD46 CD47 CD55 CD58 CD59 CD63 CD68 CD81 CD82 CD9 CD99 CD99L2 CDC37 CDC42 CDC42BPA CDC42BPB CDC42EP1 CDC42EP3 CDC50A CDCP1 CDH11 CDH13 CDH18 CDH2 CDH6 CDON CDSN CELSR3 CEMIP2 CFAP100 CFI CFL1 CHRM2 CKAP4 CKAP5 CLCN3 CLDN11 CLDND1 CLEC11A CLEC3B CLIC1 CLIC4 CLMP CLSTN1 CLTC CLU CMKLR2 CNBP CNN2 CNN3 CNNM1 CNNM3 CNNM4 CNOT1 CNP CNTNAP1 COG4 COL11A1 COL12A1 COL14A1 COL16A1 COL1A1 COL1A2 COL3A1 COL4A1 COL4A2 COL5A1 COL5A2 COL5A3 COL6A1 COL6A2 COL6A3 COLEC12 COLGALT1 COPA COPB1 COPB2 COPG1 COPS6 CORO1C COXFA4 CPD CPNE1 CPNE3 CPXM2 CPZ CRIM1 CRTAP CSDE1 CSE1L CSF1 CSF2RA CSMD2 CSPG4 CSRP1 CSRP2 CSTB CTNNA1 CTNNB1 CTNND1 CTPS1 CTTN CTXN1 CUL4B CXCL12 CYFIP1 CYRIB DAB2 DAD1 DAG1 DARS1 DBNL DCBLD1 DCBLD2 DCHS1 DCTN1 DCTN2 DDOST DDR1 DDR2 DDX17 DDX3X DDX46 DDX49 DGKA DHCR24 DHX9 DIAPH1 DIP2B DIP2C DISP1 DKK1 DLG1 DLL4 DLST DNAJA1 DNAJA2 DNAJB11 DNAJC13 DNAJC3 DNAJC7 DNASE1L1 DNM1L DOCK10 DOCK11 DOCK7 DOK1 DPM1 DPP4 DPYSL2 DPYSL3 DSTN DUT DYNC1H1 DYNC1LI1 ECE1 ECI2 ECM1 ECPAS EEF1B2 EEF1D EEF1G EEF2 EFEMP1 EFEMP2 EFNB1 EFNB2 EFR3A EGFR EHBP1 EHD1 EHD2 EHD4 EIF2B2 EIF2B5 EIF2S2 EIF3A EIF4A1 EIF4B EIF4G1 EIF4G2 EIF5 EIF5A EIF5B EIF6 ELFN1 ELFN2 EMILIN1 ENDOD1 ENG ENO1 ENPP1 ENPP2 EPB41L1 EPB41L2 EPHA2 EPHA4 EPHA5 EPHB2 EPHB3 EPHB4 EPN1 EPRS1 EPS15 EPS8 ERAP1 ERBB2 ERBIN EREG ERGIC3 ERO1A ERP44 ESYT1 ESYT2 ETFA ETHE1 EVA1A EVC2 EVI2A EVI2B EXOC1 EXOC4 EXOC5 EXOC6B EXOC8 EZR F10 F2 F2R F2RL1 F3 F5 FADS2 FAF2 FAH FAM114A1 FAM120A FAM133A FAM171A1 FAM171A2 FAM171B FAM234A FAM234B FAP FARP1 FAS FASN FAT1 FAT4 FBLN1 FBLN2 FBLN5 FBLN7 FBN1 FBN2 FCGRT FDFT1 FERMT2 FGFR1 FGFRL1 FHL1 FIP1L1 FKBP10 FKBP4 FKBP8 FKBP9 FLNA FLNB FLNC FLRT2 FLRT3 FLT1 FLVCR1 FN1 FOXQ1 FRMD6 FSCN1 FST FSTL1 FZD1 FZD2 FZD6 FZD7 FZD8 G6PD GALE GALNT2 GANAB GAPDH GART GAS6 GBA1 GBE1 GBF1 GC GCN1 GDI2 GFPT1 GGT1 GGT7 GIPC1 GLG1 GLRX3 GLS GLUD1 GMPPA GMPS GNA12 GNA13 GNAI1 GNAI2 GNAI3 GNAQ GNAS GNB2 GNG12 GOLGA3 GOLGB1 GOLIM4 GOLM1 GOLPH3 GORASP2 GPC1 GPD2 GPNMB GPR161 GPR176 GPR39 GPR68 GPRC5A GPX8 GRB2 GREM1 GRK5 GRK6 GSK3B GSN GSPT1 GSTP1 GTF2I GYG1 GYPC H1-5 H2AJ H4C1 HACL2 HADHA HADHB HBA1 HBG1 HDGFL2 HDLBP HECW1 HEG1 HFE HGFAC HK1 HK2 HLA-A HLA-B HLA-C HLCS HM13 HMGCS1 HNRNPF HNRNPK HNRNPM HNRNPU HPCAL1 HPRT1 HRH1 HSP90AA1 HSP90AB1 HSP90B1 HSPA12A HSPA1B HSPA2 HSPA4 HSPA5 HSPA8 HSPA9 HSPB1 HSPD1 HSPG2 HSPH1 HTRA1 HUWE1 HYOU1 IARS1 ICAM1 ICAM5 ICOSLG IFNAR1 IFNAR2 IFNGR1 IGDCC4 IGF1R IGF2R IGFBP3 IGFBP7 IGSF8 IKBIP IL10RB IL13RA1 IL15RA IL17RA IL17RC IL1R1 IL1RAP IL27RA IL6ST IL7R ILK INF2 INSR IPO11 IPO4 IPO5 IPO7 IPO9 IQGAP1 ISG15 ITCH ITFG1 ITGA1 ITGA10 ITGA11 ITGA2 ITGA3 ITGA4 ITGA5 ITGA6 ITGA8 ITGAV ITGB1 ITGB3 ITGB5 ITIH2 ITIH3 ITIH4 JAG1 JAK1 JAM3 JCHAIN KCNK2 KCNMA1 KDELR2 KHSRP KIAA0319L KIAA1549 KIF2A KIF5B KIRREL1 KIRREL3 KIT KITLG KLC1 KNG1 KNTC1 KPNA2 KPNA3 KPNA4 KPNB1 KRIT1 L1CAM LAMA4 LAMB1 LAMC1 LAMP1 LAMP2 LANCL1 LANCL2 LARS1 LARS2 LASP1 LAYN LBR LDHA LDLR LDLRAD3 LGALS1 LGALS3 LGALS8 LIFR LIMA1 LIMS1 LLGL1 LMBRD2 LMNA LNPEP LOX LOXL2 LPAR1 LPP LRFN4 LRIG1 LRIG2 LRIG3 LRP1 LRP10 LRP11 LRP4 LRP5 LRP6 LRP8 LRPAP1 LRPPRC LRRC1 LRRC15 LRRC57 LRRC59 LRRC8A LRRC8C LRRC8D LRRC8E LRRFIP1 LRRN4CL LRSAM1 LTBP1 LTBP2 LTBP4 LTBR LTF LUC7L LUC7L2 LUC7L3 LUM LY75 LYN LYPD3 LYZ M6PR MACF1 MALT1 MAP1A MAP1B MAP2K3 MAP4 MAP4K4 MAP7D1 MAPK1 MARCKS MARCKSL1 MARF1 MAT2A MATN2 MBNL1 MBOAT7 MCAM MCCC1 MCCC2 MCM3 MCM4 MCM5 MCM6 MCM7 MDK MEAK7 MEGF9 MET MFGE8 MFSD6 MGRN1 MIA3 MICA MICB MID1 MID1IP1 MIF MINK1 MME MMP14 MMP15 MMP16 MMP2 MMS19 MOXD1 MPZL1 MRC2 MRGPRF MSH2 MSN MT1G MTHFD1 MTHFD1L MTMR14 MTOR MUC1 MXRA5 MXRA8 MYADM MYH10 MYH11 MYH9 MYL12B MYLK MYO10 MYO1B MYO1C MYOF MYORG NAA15 NAALADL2 NAGPA NAP1L1 NAPA NAPG NARS1 NBAS NCAM2 NCAPD2 NCAPG NCDN NCEH1 NCKAP1 NCLN NCR3LG1 NCSTN NDRG1 NDRG3 NDST1 NDUFS1 NECTIN1 NECTIN2 NECTIN3 NEDD4 NEDD4L NEGR1 NEK9 NEO1 NF1 NFASC NHERF1 NHERF2 NIBAN1 NIBAN2 NID1 NID2 NLGN1 NLGN2 NME2 NOMO2 NOTCH1 NOTCH2 NPC1 NPDC1 NPEPPS NPM1 NPR2 NPTN NQO1 NRDC NRG1 NRP1 NRP2 NRXN3 NSF NSFL1C NT5E NTM NTN4 NUCB1 NUCLEOLIN NUMB NUP214 OLFML2A OPA1 ORAI1 ORAI3 ORMDL2 OSBP OSBPL3 OSMR OXSR1 OXTR P3H1 P4HA1 P4HA2 P4HB PACC1 PACSIN3 PAG1 PAICS PALLD PALM2AKAP2 PANX1 PAPSS2 PARK7 PARVA PC PCBP1 PCBP2 PCCA PCCB PCDH18 PCDH9 PCDHB10 PCDHB11 PCDHB14 PCDHB7 PCDHB8 PCDHGA10 PCDHGA4 PCDHGA6 PCDHGB1 PCDHGB4 PCDHGB7 PCDHGC3 PCK2 PCNA PCOLCE PDCD1LG2 PDCD6IP PDGFRA PDGFRB PDIA3 PDIA4 PDIA6 PDLIM5 PEAR1 PEBP1 PELI3 PFKL PFKP PFN1 PFN2 PGAP6 PGD PGK1 PGLS PGP PHB2 PHGDH PHLDB1 PIANP PICALM PIEZO1 PIK3IP1 PIP4K2B PIP5K1A PKM PKN2 PLA2R1 PLAU PLAUR PLCB1 PLCB3 PLCB4 PLCD1 PLCD3 PLEC PLEKHO2 PLIN3 PLK1 PLOD1 PLOD2 PLOD3 PLP2 PLPP1 PLPP3 PLS3 PLSCR1 PLSCR3 PLTP PLVAP PLXNA1 PLXNA2 PLXNA3 PLXNB2 PLXNC1 PLXND1 PNISR PODXL PPA1 PPFIBP1 PPIA PPIB PPIG PPM1G PPP1CA PPP1R18 PPP2R1A PPP2R2A PPP2R3A PPP3CB PPP5C PRDX1 PRDX3 PRDX4 PRDX5 PRDX6 PREP PRG4 PRKAA1 PRKAR2A PRKCA PRKCD PRKCSH PRKDC PRNP PROCR PROSER2 PRPF40A PRPS2 PRRT3 PRSS23 PSMC2 PSMC3 PSMD1 PSME1 PSME2 PSMG1 PTGES PTGS1 PTK7 PTN PTPN11 PTPN13 PTPN23 PTPRA PTPRC PTPRD PTPRF PTPRG PTPRJ PTPRK PTPRM PTPRS PTPRU PTTG1IP PTX3 PVR PXDN PXN PYCR1 PYGB QSOX1 QSOX2 RAB10 RAB13 RAB14 RAB18 RAB1A RAB23 RAB27A RAB27B RAB31 RAB34 RAB35 RAB5A RAB5B RAB5C RAB7A RABGAP1 RAC1 RACK1 RAD23B RAN RANBP1 RANGAP1 RAP1A RAP1GDS1 RARS1 RASA3 RBM39 RDX RECK RELL1 RER1 RFTN1 RFX5 RGMB RHOG RIPOR1 RND3 RNF149 RNH1 RO60 ROBO1 ROBO2 ROCK1 ROCK2 ROR1 RPL10 RPL11 RPL12 RPL13 RPL15 RPL17 RPL18 RPL19 RPL22 RPL23 RPL27A RPL3 RPL34 RPL36AL RPL37 RPL5 RPL6 RPL8 RPLP2 RPN1 RPN2 RPS11 RPS12 RPS14 RPS16 RPS17 RPS2 RPS20 RPS23 RPS25 RPS26 RPS27 RPS28 RPS3 RPS3A RPS4X RPS5 RPS6 RPS7 RPS8 RPS9 RRAS RRAS2 RRBP1 RTN4 RUVBL1 RYK S100A10 S100A11 S100A4 S100A6 S1PR2 S1PR3 SACM1L SBSN SCAMP3 SCARA3 SCARB1 SCARB2 SCARF2 SCD SCD5 SCN9A SCRIB SCUBE3 SDC1 SDC2 SDC3 SDC4 SDF4 SEC16A SEC23A SEC23IP SEC24A SEC24C SEC24D SEC31A SEC61A1 SEC63 SEMA3A SEMA3C SEMA4B SEMA4C SEMA4D SEMA5A SEMA6D SEMA7A SERBP1 SERINC1 SERINC3 SERINC5 SERPINC1 SERPINE1 SERPINE2 SERPINF1 SERPINH1 SEZ6L2 SFPQ SFRP1 SFXN3 SGCB SGCD SH3BP4 SH3GL1 SIGIRR SIRPA SKIC3 SLC12A2 SLC12A4 SLC12A6 SLC12A9 SLC16A1 SLC16A2 SLC16A3 SLC17A5 SLC19A1 SLC1A4 SLC1A5 SLC20A1 SLC20A2 SLC22A17 SLC22A4 SLC22A5 SLC23A2 SLC24A3 SLC25A1 SLC25A20 SLC25A24 SLC25A3 SLC25A4 SLC25A5 SLC26A2 SLC26A6 SLC29A1 SLC29A2 SLC2A1 SLC2A10 SLC2A12 SLC2A3 SLC30A1 SLC31A1 SLC35B2 SLC38A1 SLC38A10 SLC38A2 SLC38A4 SLC39A10 SLC39A14 SLC39A6 SLC39A7 SLC3A2 SLC43A1 SLC43A3 SLC44A1 SLC44A2 SLC46A1 SLC4A2 SLC4A7 SLC52A2 SLC5A3 SLC5A6 SLC6A6 SLC6A9 SLC75A1 SLC7A1 SLC7A11 SLC7A2 SLC7A5 SLC7A6 SLC7A7 SLC8A1 SLC9A1 SLC9A6 SLC9A7 SLIT2 SLK SMAD2 SMAD3 SMAGP SMU1 SMURF2 SNAP23 SND1 SNTB1 SNX1 SNX6 SORL1 SPARC SPART SPPL2A SPPL2B SPTAN1 SQSTM1 SREK1 SRGAP1 SRGAP2 SRP68 SRP72 SRPRA SRPRB SRRM1 SRSF11 SRSF2 SRSF3 SRSF4 SRSF7 SSR1 SSR3 SSRP1 SSTR1 STAB1 STAT1 STAT3 STEAP3 STING1 STIP1 STK10 STK24 STOM STRA6 STRAP STT3A STT3B STX4 STXBP3 STXBP6 SUB1 SURF4 SUSD5 SV2A SYPL1 SYT1 TACC1 TACR1 TAGLN2 TAOK1 TAOK2 TAOK3 TARS1 TBC1D10A TBC1D10B TBXA2R TCP1 TEK TENM2 TENM3 TENM4 TF TFPI TFPI2 TFRC TGFB1 TGFB1I1 TGFBR1 TGFBR2 TGFBR3 TGOLN2 THBS1 THBS2 THSD1 THSD4 THY1 TICAM2 TIMP1 TIMP3 TK1 TKT TLN1 TLN2 TM4SF5 TMCO1 TMED9 TMEM106B TMEM109 TMEM119 TMEM132A TMEM154 TMEM165 TMEM184B TMEM200A TMEM214 TMEM237 TMEM248 TMEM26 TMEM51 TMEM94 TMPO TMX3 TNC TNFAIP2 TNFRSF10A TNFRSF10B TNFRSF10D TNFRSF11B TNFRSF12A TNFRSF1B TNFRSF21 TNPO1 TNPO2 TNPO3 TNS3 TOLLIP TOMM40 TOMM70 TPBG TPCN1 TPI1 TPM1 TPM3 TPM4 TPP2 TPRA1 TPT1 TRAF2 TRAFD1 TRAM1 TRAP1 TRHDE TRIM28 TRIM33 TRIO TRIP12 TRIP6 TRPA1 TRPM4 TSPAN14 TSPAN15 TSPAN4 TSPAN5 TSPAN9 TSPO TTC1 TTYH3 TUBA1B TUBA1C TUBA4A TUBB TUBB2A TUBB3 TUBB4B TUBB6 TUFM TULP3 TWF2 TXLNA TXN TXNDC15 TXNDC5 TXNIP TXNL1 TYK2 TYRO3 U2AF2 UACA UBA1 UBA6 UBC UBE2L3 UBE3C UBR4 UCHL1 UFL1 UGDH UGGT1 ULBP2 ULBP3 UNC45A UNC5B UQCRC2 USO1 USP14 USP24 USP5 USP9X UTRN VAMP3 VAMP5 VAPA VASN VAV2 VCL VCP VDAC1 VDAC2 VDAC3 VIM VKORC1 VLDLR VPS11 VPS13C VPS35 VPS53 VSIG10 VSIR VTN WARS1 WASF2 WDFY1 WDR1 WFS1 WNT5A WNT5B XPO1 XPO5 XPO7 XPOT XRCC5 YARS1 YES1 YIPF5 YWHAB YWHAE YWHAG YWHAH YWHAQ YWHAZ ZC3H4 ZC3HAV1 ZDHHC2 ZDHHC20 ZDHHC5 ZFPL1 ZSWIM5 ZYX

Column: jgv-105-01980-s001.xlsx-Table_S2_Plasma_membrane-Table_S2_Interactive_spreadsheet_of_all_proteomic_data_in_the_manuscript
Genes (875): A2M ABCA1 ABCB1 ABCC1 ABCC3 ABCC4 ABCC5 ABI3BP ABR ACE ACKR4 ACLY ACP3 ACTB ACTC1 ACTN1 ACTN4 ACVR1 ADA ADAM10 ADAM12 ADAM15 ADAM17 ADAM9 ADAMTSL1 ADCY3 ADCY6 ADCY7 ADCY9 ADD1 ADGRA2 ADGRA3 ADGRG6 ADRB2 AEBP1 AFDN AFP AHCYL1 AHNAK AKR1B1 ALCAM ALDOA AMIGO2 ANGPT1 ANKH ANKRD13A ANO6 ANPEP ANTXR1 ANTXR2 ANXA1 ANXA2 ANXA5 ANXA7 AOC1 AP2A1 AP2B1 APCDD1 APLP2 APOB APOE APOH APP ARHGAP10 ARHGEF1 ASPH ATP11B ATP11C ATP13A3 ATP1A1 ATP1B1 ATP1B3 ATP2A2 ATP2B1 ATP2B4 ATP5F1A ATP7A ATP8B2 ATRN ATXN10 AXL AZGP1 BACE1 BACE2 BCAM BCAP31 BDKRB2 BMP1 BMPR1A BMPR2 BOC BSG BST1 BTN2A1 BTN3A1 BTN3A2 C11orf24 C1QTNF3 C1orf159 C3 C3orf18 C4B CA12 CACHD1 CADM4 CALD1 CALR CALU CAMK2D CAMK2G CAPN1 CAPN2 CAPN5 CAPNS1 CASK CAV1 CBARP CBR1 CCN2 CCT3 CD109 CD14 CD151 CD248 CD274 CD276 CD320 CD40 CD46 CD47 CD55 CD58 CD59 CD63 CD68 CD81 CD82 CD9 CD99 CD99L2 CDC42 CDC42BPB CDC42EP1 CDC42EP3 CDC50A CDCP1 CDH11 CDH13 CDH18 CDH2 CDH6 CDON CELSR3 CFI CFL1 CHRM2 CKAP4 CLCN3 CLDN11 CLDND1 CLEC11A CLEC3B CLIC1 CLIC4 CLMP CLSTN1 CLTC CLU CMKLR2 CNNM1 CNNM3 CNNM4 CNOT1 CNP CNTNAP1 COL11A1 COL12A1 COL14A1 COL16A1 COL1A1 COL1A2 COL3A1 COL4A1 COL4A2 COL5A1 COL5A2 COL5A3 COL6A1 COL6A2 COL6A3 COLEC12 COPA COPB1 CORO1C CPD CPNE1 CPNE3 CPXM2 CRIM1 CRTAP CSDE1 CSF1 CSF2RA CSMD2 CSPG4 CSTB CTNNA1 CTNNB1 CTNND1 CTTN CTXN1 CXCL12 DAB2 DAG1 DBNL DCBLD1 DCBLD2 DCHS1 DDR1 DDR2 DGKA DISP1 DKK1 DLG1 DLST DNAJC3 DPP4 DPYSL3 DYNC1LI1 ECE1 ECM1 EEF2 EFEMP1 EFEMP2 EFNB1 EFNB2 EFR3A EGFR EHD1 EHD2 EHD4 EIF5 ELFN2 EMILIN1 ENG ENO1 ENPP1 ENPP2 EPB41L1 EPB41L2 EPHA2 EPHA4 EPHA5 EPHB2 EPHB3 EPHB4 EPS15 ERAP1 ERBB2 ERBIN EREG ERP44 ESYT1 ESYT2 EVA1A EVI2B EXOC1 EXOC4 EXOC8 EZR F10 F2 F2RL1 F3 F5 FADS2 FAM120A FAM171A2 FAM171B FAM234A FAM234B FAP FARP1 FAS FASN FAT1 FAT4 FBLN1 FBLN2 FBLN5 FBLN7 FBN1 FBN2 FCGRT FERMT2 FGFR1 FGFRL1 FHL1 FLNA FLNB FLNC FLRT3 FLT1 FLVCR1 FN1 FRMD6 FST FSTL1 FZD1 FZD2 FZD6 FZD7 FZD8 G6PD GAS6 GC GGT1 GGT7 GLG1 GNA12 GNA13 GNAI1 GNAI2 GNAI3 GNAQ GNB2 GNG12 GOLM1 GOLPH3 GPC1 GPNMB GPR161 GPR176 GPR39 GPR68 GPRC5A GRB2 GRK5 GSK3B GSN GSTP1 GYPC HBA1 HDLBP HEG1 HFE HGFAC HLA-A HLA-B HLA-C HM13 HMGCS1 HNRNPM HNRNPU HRH1 HSP90AA1 HSP90AB1 HSP90B1 HSPA2 HSPA5 HSPA8 HSPB1 HSPD1 HSPH1 HTRA1 HYOU1 ICAM1 ICAM5 ICOSLG IFNAR1 IFNAR2 IFNGR1 IGDCC4 IGF1R IGF2R IGFBP3 IGFBP7 IGSF8 IL10RB IL13RA1 IL15RA IL17RA IL17RC IL1R1 IL1RAP IL27RA IL6ST ILK INSR IQGAP1 ISG15 ITCH ITGA1 ITGA10 ITGA11 ITGA2 ITGA3 ITGA4 ITGA5 ITGA6 ITGA8 ITGAV ITGB1 ITGB3 ITGB5 ITIH2 ITIH3 ITIH4 JAG1 JAK1 JAM3 KCNK2 KCNMA1 KIAA1549 KIRREL1 KIRREL3 KIT KITLG KNG1 KNTC1 KRIT1 L1CAM LAMA4 LAMB1 LAMC1 LAMP1 LAMP2 LAYN LDLR LDLRAD3 LGALS1 LGALS3 LGALS8 LIMA1 LIMS1 LLGL1 LNPEP LOX LOXL2 LPAR1 LPP LRIG1 LRIG2 LRIG3 LRP1 LRP11 LRP5 LRP6 LRP8 LRPAP1 LRRC8A LRRC8C LRRC8D LRRC8E LRRFIP1 LRSAM1 LTBP1 LTBP2 LTBP4 LTBR LTF LUM LY75 LYN LYPD3 LYZ M6PR MACF1 MALT1 MAP1B MAP4 MARCKS MARCKSL1 MATN2 MCAM MDK MEGF9 MET MFGE8 MGRN1 MICA MICB MIF MME MMP14 MMP15 MMP16 MMP2 MPZL1 MRGPRF MSN MUC1 MXRA8 MYADM MYH10 MYH9 MYO10 MYO1B MYO1C MYOF NAALADL2 NCAM2 NCR3LG1 NCSTN NDRG1 NECTIN1 NECTIN2 NECTIN3 NEDD4 NEGR1 NEO1 NF1 NFASC NHERF1 NHERF2 NIBAN1 NIBAN2 NID1 NID2 NLGN1 NLGN2 NOTCH1 NOTCH2 NPC1 NPDC1 NPR2 NPTN NRDC NRP1 NRP2 NSF NSFL1C NT5E NTM NTN4 NUCB1 NUCLEOLIN NUMB OLFML2A ORAI1 OSBPL3 OSMR OXTR P3H1 P4HB PACC1 PACSIN3 PAG1 PALLD PANX1 PARVA PCDH18 PCDH9 PCDHB10 PCDHB11 PCDHB14 PCDHB7 PCDHB8 PCDHGA10 PCDHGA4 PCDHGA6 PCDHGB1 PCDHGB4 PCDHGB7 PCDHGC3 PCOLCE PDCD1LG2 PDCD6IP PDGFRA PDGFRB PDIA3 PDIA4 PDIA6 PGAP6 PIANP PIEZO1 PIK3IP1 PIP4K2B PIP5K1A PKM PKN2 PLA2R1 PLAU PLAUR PLCD1 PLCD3 PLEC PLP2 PLPP1 PLPP3 PLSCR1 PLSCR3 PLTP PLVAP PLXNA1 PLXNA2 PLXNA3 PLXNB2 PLXNC1 PLXND1 PODXL PPFIBP1 PPIA PPP1CA PPP3CB PRDX1 PRDX4 PRDX5 PRDX6 PRG4 PRKAA1 PRKAR2A PRKCA PRKCD PRNP PROCR PRRT3 PTK7 PTN PTPN13 PTPRA PTPRD PTPRF PTPRG PTPRJ PTPRK PTPRM PTPRS PTPRU PTX3 PVR PXDN PXN QSOX1 QSOX2 RAB13 RAB14 RAB18 RAB23 RAB27A RAB27B RAB35 RAB5A RAB5B RAB5C RAC1 RAP1A RASA3 RDX RECK RELL1 RER1 RFTN1 RGMB RHOG ROBO1 ROBO2 ROCK1 ROCK2 ROR1 RPS3 RRAS RRAS2 RYK S100A10 S100A11 S100A4 S100A6 S1PR2 S1PR3 SCARB1 SCN9A SCRIB SCUBE3 SDC1 SDC2 SDC3 SDC4 SEMA3C SEMA4B SEMA4C SEMA4D SEMA5A SEMA6D SEMA7A SERBP1 SERINC1 SERINC3 SERINC5 SERPINE1 SERPINE2 SERPINF1 SEZ6L2 SFRP1 SGCB SGCD SIRPA SLC12A2 SLC12A4 SLC12A6 SLC12A9 SLC16A1 SLC16A2 SLC16A3 SLC17A5 SLC19A1 SLC1A4 SLC1A5 SLC20A1 SLC20A2 SLC22A17 SLC22A4 SLC22A5 SLC23A2 SLC24A3 SLC25A3 SLC25A4 SLC25A5 SLC26A2 SLC26A6 SLC29A1 SLC29A2 SLC2A1 SLC2A10 SLC2A12 SLC2A3 SLC30A1 SLC31A1 SLC38A1 SLC38A10 SLC38A2 SLC38A4 SLC39A10 SLC39A14 SLC39A6 SLC3A2 SLC43A1 SLC43A3 SLC44A1 SLC44A2 SLC46A1 SLC4A2 SLC4A7 SLC52A2 SLC5A3 SLC5A6 SLC6A6 SLC6A9 SLC7A1 SLC7A11 SLC7A2 SLC7A5 SLC7A6 SLC7A7 SLC8A1 SLC9A1 SLC9A6 SLIT2 SMAD3 SMAGP SMURF2 SNAP23 SORL1 SPARC SPART SPPL2A SPPL2B SPTAN1 SRGAP2 SRP72 SSTR1 STAB1 STAT3 STEAP3 STING1 STK10 STOM STRA6 STX4 STXBP3 STXBP6 SUSD5 SV2A SYPL1 TAOK3 TBC1D10A TBC1D10B TBXA2R TEK TENM4 TF TFPI TFRC TGFB1 TGFBR1 TGFBR2 TGFBR3 TGOLN2 THBS1 THBS2 THSD1 THY1 TICAM2 TIMP1 TIMP3 TLN1 TLN2 TM4SF5 TMEM119 TMEM154 TMEM184B TMEM200A TMEM248 TMEM26 TMEM51 TMX3 TNC TNFAIP2 TNFRSF10A TNFRSF10B TNFRSF10D TNFRSF12A TNFRSF1B TNFRSF21 TPBG TPCN1 TPRA1 TRAF2 TRHDE TRIP6 TRPA1 TRPM4 TSPAN14 TSPAN15 TSPAN5 TSPAN9 TTYH3 TUBA4A TUBB2A TUBB4B TULP3 TXLNA TYK2 TYRO3 UACA UBC ULBP2 ULBP3 UNC5B USP14 UTRN VAMP3 VAMP5 VAPA VASN VAV2 VCL VDAC1 VIM VLDLR VSIG10 VSIR WDR1 WNT5A WNT5B XRCC5 YARS1 YES1 YWHAH YWHAZ ZDHHC2 ZDHHC20 ZDHHC5 ZSWIM5 ZYX

Column: jgv-105-01980-s001.xlsx-Table_S3-Unnamed_1
Genes (1181): AAAS AAGAB ABCA1 ABCA12 ABCB9 ABCG1 ABRA ACAP1 ACD ACTN4 ACVR1C ACVR2B ADAMTS9 ADCYAP1 ADORA1 AFM AFTPH AGAP1 AGAP2 AGK AHCTF1 AHCYL1 AIFM1 AIP AKAP6 AKAP8 AKIRIN2 AKT1 AKT2 AKTIP AMN ANK2 ANK3 ANKLE1 ANKRD27 ANKRD50 ANXA1 AP1AR AP1B1 AP1G1 AP1G2 AP1M1 AP1M2 AP1S1 AP1S2 AP1S3 AP2A1 AP2A2 AP2B1 AP2M1 AP2S1 AP3B1 AP3B2 AP3D1 AP3M1 AP3M2 AP3S1 AP3S2 AP4B1 AP4E1 AP4M1 AP4S1 AP5B1 AP5M1 AP5S1 AP5Z1 APBA1 APBA2 APBA3 APOB APOBEC1 APOE APPBP2 APPL1 APPL2 AQP11 ARCN1 ARF1 ARF3 ARF4 ARF5 ARF6 ARFGAP1 ARFGAP2 ARFGAP3 ARFGEF1 ARFGEF2 ARFIP1 ARFIP2 ARFRP1 ARHGAP1 ARHGAP33 ARHGAP44 ARHGEF2 ARL1 ARL11 ARL14 ARL17A ARL3 ARL4A ARL4C ARL4D ARL5A ARL5B ARL5C ARL6 ARL6IP1 ARL6IP5 ARL8A ARL8B ARRB1 ARRB2 ARRDC1 ARRDC2 ARRDC3 ARRDC4 ARRDC5 ASPSCR1 ASTN2 ATF2 ATG10 ATG14 ATG16L1 ATG16L2 ATG3 ATG4A ATG4B ATG4C ATG4D ATG7 ATP13A1 ATP1B1 ATP6AP1 AUP1 AZGP1 BAG3 BAG6 BAX BBIP1 BBS1 BBS2 BBS4 BBS5 BBS7 BBS9 BCAP29 BCAP31 BCL3 BCR BCS1L BECN1 BET1 BET1L BICD2 BID BLOC1S3 BLOC1S6 BLZF1 BTF3 C17orf75 C1QTNF5 C2CD5 CACNG2 CACNG3 CACNG4 CACNG5 CACNG7 CACNG8 CADPS CADPS2 CALCRL CALR CAMK2G CAMSAP3 CANX CAV1 CAVIN1 CBL CBLB CBLN1 CBLN4 CCDC186 CCDC22 CCDC91 CCDC93 CCHCR1 CD24 CD36 CD3G CD63 CD74 CDC37 CDK5 CDKN1A CENPF CEP131 CEP290 CEP41 CETN2 CETN3 CHCHD4 CHM CHML CHMP1A CHMP1B CHMP2A CHMP2B CHMP3 CHMP4A CHMP4B CHMP4C CHMP5 CHMP6 CHMP7 CHP1 CHP2 CLIP3 CLSTN1 CLTA CLTB CLTC CLTCL1 CLTRN CLU CMTM6 CNIH4 COG1 COG2 COG3 COG4 COG5 COG6 COG7 COG8 COL1A1 COMMD1 COMP COPA COPB1 COPB2 COPE COPG1 COPG2 COPZ1 COPZ2 CORO7 COX18 CPLANE2 CPLX1 CPLX3 CRY2 CSE1L CTAGE1 CTAGE15 CTAGE4 CTAGE6 CTAGE8 CTAGE9 CTDSPL2 CTNS CTSA CTTN CUBN CYB5R4 DAB2 DAG1 DENND10 DENND1A DENND1B DENND2A DENND4C DERL1 DERL2 DESI1 DGKD DLG2 DMBT1 DNAJC13 DNAJC14 DNAJC15 DNAJC19 DNAJC27 DNLZ DNM2 DOP1A DOP1B DRD1 DTX3L DUOXA1 DUOXA2 DUSP16 DYNLT1 E2F3 ECT2 EDEM1 EDNRA EDNRB EGR2 EHBP1 EHD1 EHD3 EIF2D EIF4ENIF1 ELAVL1 ENTR1 ENY2 EPS15 ERBIN ERC1 ERLEC1 ERP29 EXOC1 EXOC2 EXOC3 EXOC4 EXOC5 EXOC6 EXOC6B EXOC7 EXOC8 EXPH5 FAF2 FAM3B FAM53A FAM53B FAM53C FAM91A1 FBXO7 FCHSD2 FFAR1 FGF9 FGG FHIP1B FIS1 FKBP1B FMN2 FRAS1 FUZ GABARAP GABARAPL2 GAL GBF1 GBP5 GCC2 GCKR GDAP1 GDI1 GDI2 GET3 GET4 GFAP GGA1 GGA2 GGA3 GIPC1 GLE1 GLI3 GLP1R GNPTAB GNPTG GOLGA2 GOLGA4 GOLGA7 GOLGA7B GOLPH3 GOLPH3L GOLT1A GOLT1B GOPC GORASP1 GOSR1 GOSR2 GPHRA GPHRB GPIHBP1 GPM6B GPR119 GPR68 GRIP1 GRIP2 GRIPAP1 GRPEL1 GRPEL2 GSDMD HACL1 HAP1 HDAC6 HEATR3 HEATR5B HERC2 HERPUD1 HGS HIF1A HIKESHI HIP1 HM13 HNF1A HNF1B HOMER3 HOOK1 HOOK2 HOOK3 HPS4 HPSE HSP90AA1 HSP90B1 HSPA4 HSPA5 HSPA8 HSPA9 HSPB1 HSPD1 ICMT IER3IP1 IFIT1 IFT20 IFT22 IFT25 IFT27 IFT56 IL10RA IL1RN IL33 ILDR2 IMMP1L IMMP2L ING1 IPO11 IPO13 IPO4 IPO5 IPO7 IPO8 IPO9 IRGM IST1 ITSN1 JAGN1 JAKMIP1 KATNB1 KCNJ8 KCNQ3 KDELR1 KDELR2 KDELR3 KIF13A KIF13B KIF17 KIF18A KIF20A KIF3A KIF3B KIF5A KIF5B KIF5C KLHL20 KPNA1 KPNA2 KPNA3 KPNA4 KPNA5 KPNA6 KPNA7 KPNB1 KRT18 KTN1 LAMP2 LAPTM5 LARGE1 LCA5 LEP LHCGR LIN7A LIN7B LIN7C LMAN1 LMAN2 LMAN2L LMNA LMTK2 LOC107984156 LONP2 LRP1 LRP1B LRP2 LRRC7 LRRK2 LRSAM1 LSG1 LTBP2 LYST M6PR MACF1 MACIR MAFA MAIP1 MAMDC4 MAN1A1 MAP1A MAP1LC3C MAPK8IP3 MC4R MCFD2 MCL1 MCM3AP MCOLN1 MCOLN2 MED1 MFF MFN2 MGARP MIA2 MIA3 MICALL1 MIPEP MLC1 MLPH MMP12 MOAP1 MON1A MON1B MON2 MSR1 MTCH1 MTCH2 MTERF4 MTM1 MTTP MTX1 MTX2 MTX3 MVB12A MVB12B MVP MX2 MYH9 MYO1C MYO1D MYO5A MYO5B MYO6 MYO7A MYRIP NACA NACA2 NACAD NAGPA NAPA NAPB NAPG NASP NBAS NCF1 NCOA4 NDC1 NDP NDUFA13 NECAB3 NECAP1 NECAP2 NEDD4 NEO1 NETO1 NEURL1B NEURL3 NEUROD1 NF1 NFKBIA NGFR NLGN1 NMD3 NOTCH1 NPAP1 NPIPA1 NPLOC4 NPM1 NSF NSG1 NUP107 NUP133 NUP153 NUP155 NUP160 NUP188 NUP205 NUP210 NUP214 NUP35 NUP37 NUP42 NUP43 NUP50 NUP54 NUP58 NUP62 NUP62CL NUP85 NUP88 NUP93 NUP98 NUTF2 NXF1 NXT1 NXT2 OLFM2 OPTN OS9 OXA1L P2RX7 PAFAH1B1 PAM16 PARD3 PARK7 PARP11 PCID2 PCLO PCSK5 PDCD6 PDCD6IP PDIA4 PDX1 PEX1 PEX10 PEX12 PEX13 PEX14 PEX16 PEX19 PEX2 PEX26 PEX3 PEX5 PEX5L PEX6 PEX7 PGAP1 PHAF1 PHAX PHB2 PICK1 PIK3C3 PIK3R1 PIK3R2 PIK3R4 PIKFYVE PITPNM1 PITRM1 PKD1 PKDCC PLEK PLEKHA8 PLEKHF2 PLEKHM1 PML PMPCA PMPCB POFUT3 POLA2 POM121 POM121C POM121L2 PORCN PPARG PPID PPM1A PPP1R10 PPP3CA PPP3R1 PPT1 PPY PRAF2 PREB PREPL PRF1 PRICKLE1 PRKACA PRKCB PRKCE PRKCI PSEN1 PTPN23 PTPRN PTPRN2 PTTG1IP PXK RAB10 RAB11A RAB11B RAB11FIP1 RAB11FIP2 RAB11FIP5 RAB12 RAB13 RAB14 RAB15 RAB17 RAB18 RAB19 RAB1A RAB1B RAB20 RAB21 RAB22A RAB23 RAB24 RAB25 RAB26 RAB27B RAB28 RAB29 RAB2A RAB2B RAB31 RAB32 RAB33B RAB34 RAB35 RAB36 RAB37 RAB38 RAB39A RAB39B RAB3A RAB3B RAB3C RAB3D RAB3GAP2 RAB3IL1 RAB3IP RAB41 RAB43 RAB4A RAB4B RAB5A RAB5B RAB5C RAB6A RAB6B RAB6C RAB6D RAB7A RAB7B RAB8A RAB8B RAB9A RAB9B RABEP1 RABEP2 RABGAP1L RABGEF1 RABIF RABL2A RABL2B RABL3 RAF1 RAMP1 RAMP2 RAMP3 RAN RANBP17 RANBP2 RANBP3 RANBP3L RANBP6 RANGRF RAPGEF4 RASSF9 RBM4 RBSN RCN3 RD3 REEP2 REP15 RFTN1 RGPD1 RGPD2 RGPD3 RGPD4 RGPD5 RGPD8 RHBDD1 RHBDF1 RHBDF2 RHOB RIC1 RILP RILPL1 RILPL2 RIMS1 RIMS2 RINL RINT1 ROMO1 RP2 RPAIN RPGR RPH3A RPH3AL RPL11 RPL23 RRBP1 RTN2 RTP1 RTP2 RTP3 RTP4 RTP5 RUFY1 S100A13 SAMM50 SAR1A SAR1B SCAMP1 SCAMP2 SCAMP3 SCAMP4 SCAMP5 SCARB2 SCFD1 SCFD2 SCG2 SCG5 SCRIB SDAD1 SDCBP SEC13 SEC16A SEC16B SEC22A SEC22B SEC22C SEC23A SEC23B SEC23IP SEC24A SEC24B SEC24C SEC24D SEC31A SEC31B SEC61A1 SEC61A2 SEC61B SEC61G SEC62 SEC63 SEH1L SEL1L SELENBP1 SELENOS SELENOT SENP2 SERP1 SERP2 SFN SFT2D1 SFT2D2 SFT2D3 SGTA SGTB SHH SIL1 SIX2 SLC10A7 SLC15A1 SLC15A2 SLC15A3 SLC15A4 SLC15A5 SLC1A1 SLC30A8 SLC35D3 SLC4A8 SLC7A6OS SLU7 SMAD2 SMO SMURF1 SNAP23 SNAP25 SNAP29 SNAP91 SNAPIN SNCG SNF8 SNUPN SNX1 SNX10 SNX11 SNX12 SNX13 SNX14 SNX15 SNX16 SNX17 SNX18 SNX19 SNX2 SNX20 SNX21 SNX22 SNX24 SNX25 SNX27 SNX3 SNX30 SNX31 SNX32 SNX33 SNX4 SNX5 SNX6 SNX7 SNX8 SNX9 SORCS2 SORL1 SORT1 SPAG17 SPCS1 SPCS2 SPCS3 SPG11 SPIRE1 SPIRE2 SPRN SPTBN1 SQSTM1 SREBF1 SRP14 SRP19 SRP54 SRP68 SRP72 SRP9 SRPRA SRPRB SSR1 SSR2 SSR3 STAM STAM2 STAT3 STEAP3 STK3 STK4 STRADA STRADB STX10 STX11 STX12 STX16 STX17 STX18 STX19 STX1A STX1B STX2 STX3 STX4 STX5 STX6 STX7 STX8 STXBP1 STXBP2 STXBP3 STXBP4 STXBP5 STXBP5L STYX SUCNR1 SURF4 SVBP SYK SYNDIG1 SYNGR1 SYNJ2BP SYNRG SYS1 SYTL1 SYTL2 SYTL3 SYTL4 SYTL5 SYVN1 TACR2 TANGO2 TANGO6 TAOK2 TAP1 TAP2 TBC1D13 TBC1D17 TBC1D5 TECPR2 TESC TFR2 TFRC TGFB1 TGFBRAP1 TIMM10 TIMM10B TIMM13 TIMM17A TIMM17B TIMM21 TIMM22 TIMM23 TIMM23B TIMM29 TIMM44 TIMM50 TIMM8A TIMM8B TIMM9 TLK1 TMCO6 TMED1 TMED10 TMED2 TMED3 TMED4 TMED5 TMED6 TMED7 TMED9 TMEM115 TMEM129 TMEM167A TMEM9 TNKS TNPO1 TNPO2 TNPO3 TOM1 TOM1L1 TOM1L2 TOMM20 TOMM20L TOMM22 TOMM34 TOMM40 TOMM40L TOMM5 TOMM6 TOMM7 TOMM70 TP53 TPR TRAF3IP2 TRAK1 TRAK2 TRAM1 TRAM1L1 TRAM2 TRARG1 TRIM23 TRIM3 TRIM37 TRMT10B TSC2 TSG101 TSNARE1 TSPO TTC8 TUBA1A TVP23A TVP23B TVP23C TXNIP UBAP1 UBE2Q1 UBL4A UEVLD UFD1 UMOD UNC119 UNC119B UNC93B1 USE1 USO1 USP9X VAMP2 VAMP3 VAMP5 VAMP7 VAMP8 VCP VGF VHL VIP VIPAS39 VLDLR VMP1 VPS11 VPS13A VPS13C VPS13D VPS16 VPS18 VPS25 VPS26A VPS26B VPS26C VPS28 VPS29 VPS33A VPS33B VPS35 VPS35L VPS36 VPS37A VPS37B VPS37C VPS37D VPS39 VPS41 VPS45 VPS4A VPS4B VPS50 VPS51 VPS52 VPS53 VPS54 VPS8 VTA1 VTI1A VTI1B WASHC1 WASHC2A WASHC2C WASHC3 WASHC4 WASHC5 WDR11 WLS XBP1 XPO1 XPO4 XPO5 XPO6 XPO7 XPOT YIF1A YIF1B YIPF5 YKT6 YWHAB YWHAE YWHAG YWHAH YWHAQ ZDHHC1 ZDHHC11 ZDHHC11B ZDHHC12 ZDHHC14 ZDHHC15 ZDHHC17 ZDHHC18 ZDHHC19 ZDHHC2 ZDHHC20 ZDHHC21 ZDHHC22 ZDHHC23 ZDHHC24 ZDHHC3 ZDHHC4 ZDHHC6 ZDHHC7 ZDHHC9 ZFAND2A ZFAND2B ZFAND6 ZFYVE16 ZG16 ZMAT3 ZW10

Column: jgv-105-01980-s001.xlsx-Table_S3-Unnamed_3
Genes (11): ARFGEF2 GRIPAP1 LMAN2L NLGN1 PPP3R1 PRKACA RAF1 SAR1A SAR1B TBC1D17 YWHAB
